Paper: PMC7819258
Source: Rummagene, which extracts columns of genes from supplementary tables. Genes are given as human symbols even where the study used another organism, and not in the table's order.

Column: 12964_2020_Article_696.nxml--Antigen
Caption: PVDF membranes (MilliporeSigma). Membranes were probed overnight at 4 °C with primary antibodies (Table **2**)  AntibodiesAntibodies for Western blot analysisACTBAKTP-AKT (Ser473)CREBP-CREB (Ser133)GAPDHmTORP-mTOR (Ser2448)Antibodies for immunohistochemistryROBO1SLIT1SLIT2SLIT3
Genes (8): ROBO1, SLIT2, CREB1, ACTB, GAPDH, SLIT3, SLIT1, AKT1
